Gene lists read by software from the paper's tables and supplementary files (Rummagene). Names were converted to human gene symbols, whatever the organism studied; row order is not kept.

Genes (7): CD4, CD68, CD69, CD8A, IL15, ITGA1, ITGAE
Column: Table_1.DOCX-0-Antibody
Caption: (DAPI). Detailed information about the antibodies used in this study are provided in the **Supplementary Material**  Click here for additional data file

Paper: PMC9226321
